Paper: PMC12650292
Gene lists read by software from the paper's tables and supplementary files (Rummagene). Names were converted to human gene symbols, whatever the organism studied; row order is not kept.

Column: biomolecules-15-01512.nxml-Table_2-Genes
Genes (11): TMEM43, LMNA, DSC2, FLNC, SCN5A, PKP2, DSG2, CDH2, DES, DSP, JUP
